Paper: PMC7831610
Source: Rummagene, which extracts columns of genes from supplementary tables. Genes are given as human symbols even where the study used another organism, and not in the table's order.

Column: Table_5.XLSX-Supplementary_table_5-Unnamed_1
Caption: of ARGs correlated with the five AR lncRNAs (p < 0.05, |correlation coefficient| >0.3) (**Supplementary Table 5**)  The co-expression network established from five AR-lncRNAs and ARGs in HCC  Click here for additional data file
Genes (162): TBK1, LAMP2, MAPK9, WDFY3, ATG4B, HGS, NFE2L2, BCL2, PELP1, BAX, RAB24, GAPDH, ERN1, HSP90AB1, WIPI2, CASP8, CAPN1, NPC1, MAP1LC3B, VEGFA, BNIP1, ULK3, ITGB1, CAMKK2, ITGA3, VAMP3, BAK1, DRAM1, ATF6, CXCR4, CALCOCO2, ITGB4, UVRAG, MBTPS2, WDR45, HSPB8, CASP1, BAG3, NAF1, DAPK1, NBR1, HSPA8, RPS6KB1, MYC, MAP2K7, CASP3, EIF4G1, GNAI3, BIRC5, CAPNS1, PEX3, MTMR14, NCKAP1, BECN1, ULK1, SPNS1, EIF2AK3, SIRT1, FADD, GABARAP, SPHK1, PRKAR1A, TSC1, VAMP7, CD46, TP53BP1, ATG12, NFKB1, CANX, TSC2, GRID2, GAA, DLC1, SH3GLB1, ST13, CASP4, WIPI1, ZFYVE1, RAB33B, EIF2S1, PARP1, RPTOR, ATG2A, CLN3, BID, EDEM1, CCR2, HIF1A, RAB11A, RAB1A, SQSTM1, ATG4C, AMBRA1, RAB5A, ITGA6, GOPC, EIF2AK2, TM9SF1, RB1, CHMP2B, MAPK1, PRKAB1, BCL2L1, IKBKB, EEF2K, RHEB, MAPK8, ATIC, EEF2, CDKN1B, ATG7, ATG9A, HSPA5, CAPN2, CTSB, MAPK3, USP10, ITPR1, PIK3C3, ATG10, DNAJB1, RAC1, HDAC1, PRKCD, RELA, ARNT, NLRC4, MTOR, NRG2, ATG4A, PEA15, RAB7A, IKBKE, P4HB, PINK1, BIRC6, CHMP4B, SAR1A, DDIT3, RGS19, PIK3R4, GABARAPL2, ATG5, BNIP3L, ARSB, RB1CC1, CFLAR, KLHL24, KIF5B, FKBP1A, ATF4, PPP1R15A, EIF4EBP1, TP63, CAPN10, ATG9B, ATG3, FOXO3, ATG16L1, MLST8, RAF1, ATG2B
